Paper: PMC12550822
Source: Rummagene, which extracts columns of genes from supplementary tables. Genes are given as human symbols even where the study used another organism, and not in the table's order.

Column: NIHMS2113374-supplement-1.pdf-1-insulin
Genes (10): IDH3A PC SDHC PGAM2 PFKFB4 GCK GAPDH OGDH NDUFS1 SLC2A1

Column: NIHMS2113374-supplement-1.pdf-1-UQCRQ
Genes (8): COX11 ERN1 PTPRC ATP5F1B ATP5IF1 KCNJ11 CACNA1D EIF2AK3

Column: NIHMS2113374-supplement-1.pdf-1-UQCRQ_1
Genes (6): ERN1 C11orf65 ATP5F1B COX11 EIF2AK3 ATP5IF1
